Source: Rummagene, which extracts columns of genes from supplementary tables. Genes are given as human symbols even where the study used another organism, and not in the table's order.

Genes (7): MSH2 PARP1 XRCC1 MLH1 XPA XRCC4 ERCC1
Column: 41598_2020_Article_76577.nxml--Gene; 41598_2020_Article_76577.nxml--Indicator
Caption: cut-off value. The variable assignment table after ROC prediction grouping is shown in Table **7**  The variable assignment table of cox model after ROC prediction groupingOutcomeERHER2E-CadKi67Molecular subtypesLymph node metastasisMSH2MLH1PARP1XRCC1XRCC453BP1ERCC1XPA

Genes (8): XRCC1 XPA XRCC4 ERCC1 ERBB2 PARP1 MSH2 MLH1
Column: 41598_2020_Article_76577.nxml--Variable

Paper: PMC7661505
